Paper: PMC4712506
Gene lists read by software from the paper's tables and supplementary files (Rummagene). Names were converted to human gene symbols, whatever the organism studied; row order is not kept.

Column: 13040_2015_78_MOESM1_ESM.xlsx-Table_S2-Unnamed_12
Genes (68): ACKR1, ADH1A, AFF3, AGR3, ANKRD30A, ART3, ASPM, AURKB, BCL2, CA12, CAPN8, CAVIN2, CBX2, CCDC178, CCL15, CD300LG, CDC20, CDCA5, CHI3L2, CLCA2, COL11A1, COL17A1, CRYAB, CXCL12, EEF1A2, ESR1, FABP4, FDCSP, FOXA1, FOXC1, FSIP1, FXYD1, GABRP, GFRA1, GLYATL2, HORMAD1, IL33, INAVA, KIF20A, KIF2C, KRT17, LTF, MAPT, MFAP4, MLPH, MMP11, MMRN1, MUCL1, NAT1, NUSAP1, PIP, PRC1, PROM1, PSAT1, PTTG1, ROPN1, S100A8, SCRG1, SCUBE2, SFRP1, SORBS2, SOX11, SPDEF, SUSD3, TFF1, TFF3, TROAP, UBE2C

Column: 13040_2015_78_MOESM1_ESM.xlsx-Table_S2-Unnamed_13
Genes (59): ACKR1, ADH1A, AFF3, AGR3, ART3, ASPM, BCL2, CA12, CAPN8, CAVIN2, CBX2, CCDC178, CD300LG, CDC20, CDCA5, CHI3L2, CLCA2, COL11A1, COL17A1, CRYAB, CXCL12, EEF1A2, ESR1, FOXA1, FOXC1, FSIP1, GABRP, GFRA1, GLYATL2, HORMAD1, IL33, INAVA, JUP, KIF20A, KIF2C, LTF, MAPT, MFAP4, MLPH, MMP11, MMRN1, MUCL1, NAT1, NUSAP1, PIP, PRC1, PROM1, PSAT1, ROPN1, S100A8, SCRG1, SCUBE2, SFRP1, SORBS2, SOX11, SPDEF, SUSD3, TFF1, TFF3
